Paper: PMC7905473
Gene lists read by software from the paper's tables and supplementary files (Rummagene). Names were converted to human gene symbols, whatever the organism studied; row order is not kept.

Column: main.nxml--Gene
Caption: NB and WB samples were evaluated among strains and presented in Tables 4 and **5**  Identification of differentially expressed proteins in woody breast from broilers of different strainsPKMPIT54ACTN2EEF2GSNMYOZ3ENO3AHCYLDB3ENO1ACTR3ANXA5DESHSP60MYBPHALBTNNT3UCH-L1
Genes (16): ACTN2, ACTR3, AHCY, ALB, ANXA5, DES, EEF2, ENO1, ENO3, GSN, HSPD1, LDB3, MYBPH, MYOZ3, PKM, TNNT3
